Paper: PMC7185330
Source: Rummagene, which extracts columns of genes from supplementary tables. Genes are given as human symbols even where the study used another organism, and not in the table's order.

Column: ijn-15-2789.nxml--Dendrimer_Construct_s
Caption: a potential treatment for GB. The salient details of these investigations are highlighted in **Table 1**  Dendrimer Shell Modification(s) and Conjugation(s) for the Respective Dendrimer Generation Investigated, Ordered from G1-G7G1G1 and G2G1-G4 [2,2-bis(methylol)propionic acid core]G2G3G3.5-G4G4G5G7
Genes (5): BAG6, MSH5, PRB3, GPANK1, C6orf47
